Paper: PMC6929995
Gene lists read by software from the paper's tables and supplementary files (Rummagene). Names were converted to human gene symbols, whatever the organism studied; row order is not kept.

Column: thnov10p0630.nxml--Groups
Caption: Table **3**  Real time iv vivo drug biodistribution measurement by design of multimodal theranostic and therapeutic nanoparticle studyDose mg/kgRPVG1G2G3G4G5G6
Genes (5): C6orf47 BAG6 GPANK1 CLIC1 PRB3
